Paper: PMC8284265
Source: Rummagene, which extracts columns of genes from supplementary tables. Genes are given as human symbols even where the study used another organism, and not in the table's order.

Column: NRR-16-1383.nxml--Gene
Caption: **Table 1**  Genetic variants of SNCA, PRKN, PINK1, DJ-1, LRRK2 and the development of Parkinson’s disease (PD)SNCAPRKNPINK1DJ1LRRK2
Genes (5): LRRK2 PINK1 SNCA PRKN PARK7
